Paper: PMC10165617
Source: Rummagene, which extracts columns of genes from supplementary tables. Genes are given as human symbols even where the study used another organism, and not in the table's order.

Column: v1.xml-Table_1-Entrez_Gene_Symbol
Genes (37): PCOLCE2, CTLA4, AKR1B10, KDR, ACP1, CTCF, C7, COLEC11, GRID2, CNDP1, TXNRD1, FCGR3B, SAA2, INSL5, FCRL3, NFASC, GH2, RECQL, ERN1, GUSB, ACY1, PLOD3, RPN1, PYY, ADAMTSL2, CCL23, WNT5A, GSTZ1, BPIFB1, CNN2, TACSTD2, C1orf198, INHBC, FABP12, HEXB, ADIPOQ, PTGR1
